Paper: PMC8865677
Gene lists read by software from the paper's tables and supplementary files (Rummagene). Names were converted to human gene symbols, whatever the organism studied; row order is not kept.

Column: pone.0263248.s005.docx-0-Gene
Caption: was overlap in the top ten between the conditions and 39 underlying SNPs (see **S1 Table**)  Top 10 known genes associated with ulcerative colitis and Crohn’s disease.As identified from target validation.org. Those SNPs selected (one per gene) as non-synonymous or else the most correlated with RNA-seq data are highlighted in bold.(DOCX)  Click here for additional data file
Genes (16): GABRA2, IL12B, IL2RA, PRKCB, MAPK14, JAK3, TYK2, TET2, STAT3, NOD2, PRDM1, ITGA4, TNF, SMAD3, IL10, JAK2
